Paper: PMC12701081
Source: Rummagene, which extracts columns of genes from supplementary tables. Genes are given as human symbols even where the study used another organism, and not in the table's order.

Column: sj-pdf-1-dem-10.1177_14713012251346597.pdf-5-Unnamed_0
Genes (8): RPS20, RPS16, RPS21, RPS13, RPS19, RPS17, RPS18, RPS15
